Paper: PMC4991476
Source: Rummagene, which extracts columns of genes from supplementary tables. Genes are given as human symbols even where the study used another organism, and not in the table's order.

Column: oncotarget-07-20574.nxml--Gene
Caption: of KI-67, MDM2, BCL-2, MMP2 and MMP9 mRNA was significantly (P<0.05) up-regulated in the Per**1**  Levels of mRNA expression of tumor-related genes in the PER1-shRNA-I, Control-shRNA and SCC15 groups (mean±SD)PER1KI-67MDM2C-MYCp53BAXBCL-2MMP2MMP9TIMP-2VEGF
Genes (6): MMP2, MMP9, MDM2, VEGFA, PER1, BAX
